Paper: PMC3851489
Source: Rummagene, which extracts columns of genes from supplementary tables. Genes are given as human symbols even where the study used another organism, and not in the table's order.

Column: 1297-9716-44-88-S3.docx-0-Genome_constellation
Caption: and K5 had the highest nucleotide identities with porcine RVA strain OSU (VP1-VP4, VP7, NSP1-NSP**3**)  Additional file 3Comparison of genotype constellation of porcine and porcine-like G5P[7] strains with other known reference genotypes. The proposed classification by the RCWG was applied to the structural and non-structural protein encoding genes for porcine K71 and bovine K5. Green was used for Wa-like strains, while red indicates DS-1 like strains. Blue and dark green were used for some typical porcine segments, while purple and pink were used for bovine-like segments  Click here for file
Genes (6): BAG6, C6orf47, CLIC1, PRB3, GPANK1, WHR1
